Paper: PMC5771182
Source: Rummagene, which extracts columns of genes from supplementary tables. Genes are given as human symbols even where the study used another organism, and not in the table's order.

Column: VetWorld-10-1533.nxml--Name_of_gene
Caption: are specific to only corresponding canine genes. Primers with corresponding sequences are shown in **Table-2**  RTPCR primer sequenceOCT4SOX2NANOGKLF4GAPDH
Genes (5): POU5F1 KLF4 GAPDH SOX2 NANOG
